Gene lists read by software from the paper's tables and supplementary files (Rummagene). Names were converted to human gene symbols, whatever the organism studied; row order is not kept.

Genes (118): ABL2 ABO ADAMTS12 ADCYAP1 AGTR1 APC ASCL1 ASCL2 BCAM BDNF CALCA CCNA1 CCND2 CD9 CDH11 CDH13 CFTR CHGA COL4A3 COPG2 CTSH CYP1B1 DCC DES DIO3 DLK1 EPHA5 EPHB2 ERBB2 ETV1 EYA4 FGF2 FGF3 FGF8 FGFR1 FLT1 FLT4 FRZB FZD9 GABRB3 GALR1 GAS7 GATA6 GSTM2 GUCY2D HBEGF HHIP HIC2 HLF HOXA11 HOXA9 HOXB13 HOXC6 HS3ST2 HTR1B IGF2 IGFBP3 IGFBP5 IGFBP7 IRAK3 IRF7 ISL1 JAK3 KDR KDSR KIT KLF5 MCC MLH3 MOS MT1A MYH11 MYOD1 NEFL NGFR NPR2 NPY NTRK2 NTRK3 NTSR1 OAT OPCML PDGFRA PDX1 PENK PITX2 PLAUR PLXDC2 PODXL PTCH2 PTGS1 PTPRG RARB RASSF1 RBP1 ROR2 SCGB3A1 SFRP1 SGCE SLC5A8 SLIT2 SMO SOX1 SOX17 ST6GAL1 TAL1 TERT TFPI2 THY1 TIMP2 TJP2 TMEFF2 TNFRSF1B TP73 TWIST1 VCAN VIM WNT2
Column: 1471-2407-13-275-S2.xlsx-hyper-and_hypomethlated_loci-Unnamed_1
Caption: CpG loci. DNA methylation profiling was compared between 3 groups of tissue samples (Figure **2**)  Additional file 2: Table S2Aberrant DNA methylated loci obtained from beads™ array  Click here for file

Genes (237): ABCB4 ABCC2 ABCC5 ADGRE3 ADGRF5 AFF3 AFP AGXT AIM2 AOC3 APBA2 APOA1 APOC1 ARHGAP9 ARHGDIB ASB4 B3GALT5 BCL2A1 BCR BLK BMP3 BMPR1A BRCA1 C4B CAPG CASP10 CASP8 CCKAR CCL3 CD1A CD2 CD34 CDH17 CEACAM1 CHD2 CHI3L2 CLDN4 CPA4 CREBBP CRIPTO CRK CSF1R CSF2 CSF3 CSF3R CTLA4 CTSD CXCL9 CYP2E1 DDR1 DES DIRAS3 DLC1 DMP1 DSG1 EDNRB EGF EGFR EPHA1 EPHA2 EPHX1 ERCC3 EVI2A FGF1 FGF6 FGF7 FGFR3 FGFR4 FGR FZD7 GABRA5 GABRG3 GADD45A GAS1 GFAP GFI1 GJB2 GLI2 GLI3 GML GNAS GPATCH3 HDAC1 HGF HLA-DOA HLA-DOB HLA-DPA1 HLA-DPB1 HLA-DQA2 HLA-DRA HOXA5 HPN HSPA2 HTR2A IAPP IFNG IGF1 IGF1R IGFBP1 IGFBP6 IKZF1 IL10 IL12B IL13 IL18BP IL1A IL1B IL1RN IL4 INS ITGA2 ITGA6 ITK JAK3 KLK11 KRT1 KRT13 KRT5 LCK LCN2 LIF LIG3 LMO2 LMTK1 LMTK2 LRRC32 LRRK1 LTA MAD2L1 MAGEL2 MAP3K1 MAP3K8 MAPK4 MAS1 MC2R MKRN3 MLF1 MMP1 MMP10 MMP19 MMP7 MMP9 MPO MST1R MUC1 MUSK NBL1 NDN NID1 NKX3-1 NOD2 NOS2 NOS3 NUCLEOLIN OSM P2RX7 PADI4 PARP1 PDGFB PECAM1 PEG3 PGR PHLDA2 PI3 PKD2 PLA2G2A PLAGL1 PLG PMP22 PPARG PROM1 PRSS1 PRSS50 PRSS8 PSCA PTH1R PTHLH PTK6 PTPRH PTPRO RIPK3 RIPK4 RUNX1T1 RUNX3 S100A12 S100A2 S100A4 SERPINA5 SERPINB2 SERPINB5 SFN SFTPA1 SFTPD SGCE SIN3B SLC14A1 SLC22A2 SLC22A3 SMAD4 SNRPN SNURF SOD3 SOX2 SPDEF SPI1 SPP1 SRC SYK TCF7L2 TDG TFF1 TFF2 TGFB1 THBS2 THPO TIMP3 TMPRSS4 TNF TNFRSF10C TNFRSF1A TNFSF8 TRIM29 TRIP6 TRPM5 TYRO3 UGT1A1 UGT1A7 USP29 VAMP8 VAV1 WEE1 WNT10B WRN XRCC2 ZAP70 ZIM3 ZP3
Column: 1471-2407-13-275-S2.xlsx-hyper-and_hypomethlated_loci-Unnamed_8

Genes (732): ABCA1 ABCB1 ABCB4 ABCC2 ABCC5 ABCG2 ABL1 ABL2 ABO ACTG2 ACVR1 ACVR1B ACVR1C ACVR2B ADAMTS12 ADCYAP1 ADGRE3 ADGRF5 AFDN AFF3 AFP AGTR1 AGXT AHR AIM2 AKT1 ALK ALOX12 ALPL AOC3 APBA1 APBA2 APC APOA1 APOC1 APP AREG ARHGAP9 ARHGDIB ARNT ASB4 ASCL1 ASCL2 ATP10A AXL B3GALT5 BAX BCAM BCL2A1 BCL3 BCL6 BCR BDNF BLK BMP2 BMP3 BMP4 BMP6 BMPR1A BMPR2 BRCA1 BSG C4B CADM1 CADM4 CALCA CAPG CASP10 CASP2 CASP3 CASP6 CASP8 CAV1 CAV2 CAVIN3 CCKAR CCKBR CCL3 CCN2 CCNA1 CCNC CCND1 CCND2 CCND3 CCNE1 CCR5 CD1A CD2 CD34 CD40 CD44 CD81 CD82 CD86 CD9 CDC25B CDH1 CDH11 CDH13 CDH17 CDH3 CDK10 CDK2 CDK6 CDKN1A CDKN1B CDKN1C CDKN2A CDKN2B CEACAM1 CEBPA CFTR CHD2 CHFR CHGA CHI3L2 CLDN4 CLK1 COL18A1 COL1A1 COL1A2 COL4A3 COL6A1 COMT COPG2 CPA4 CPNE1 CREBBP CRIP1 CRIPTO CRK CSF1 CSF1R CSF2 CSF3 CSF3R CSK CSTB CTLA4 CTNNA1 CTNNB1 CTSD CTSH CTSL CXCL8 CXCL9 CYP1A1 CYP1B1 CYP2E1 DAB2 DAB2IP DAPK1 DCC DCN DDB2 DDIT3 DDR1 DDR2 DES DHCR24 DIO3 DIRAS3 DLC1 DLK1 DLL1 DMP1 DNAJC15 DNMT1 DNMT3B DSC2 DSG1 DSP DST DUSP4 E2F3 E2F5 EDN1 EDNRB EFNA1 EFNB3 EGF EGFR EGR4 EIF2AK2 ELL ENC1 EPHA1 EPHA2 EPHA3 EPHA5 EPHA7 EPHA8 EPHB1 EPHB2 EPHB3 EPHB4 EPHB6 EPHX1 EPM2A EPO EPS8 ERBB2 ERBB3 ERBB4 ERCC1 ERCC3 ERCC6 ERG ERGIC3 ERN1 ESR1 ESR2 ETS1 ETS2 ETV1 EVI2A EXT1 EYA4 F2R FABP3 FANCE FANCF FAS FASTK FER FES FGF1 FGF12 FGF2 FGF3 FGF5 FGF6 FGF7 FGF8 FGF9 FGFR1 FGFR2 FGFR3 FGFR4 FGR FHIT FLI1 FLT1 FLT3 FLT4 FN1 FOLR1 FOSL2 FRK FRZB FYN FZD7 FZD9 GABRA5 GABRB3 GABRG3 GADD45A GALR1 GAS1 GAS7 GATA6 GDF10 GFAP GFI1 GJB2 GLI2 GLI3 GML GNAS GNG7 GNMT GP1BB GPATCH3 GPX1 GPX3 GRB10 GRB7 GSTM1 GSTM2 GSTP1 GUCY2D HBEGF HCK HDAC1 HDAC11 HDAC5 HDAC7 HDAC9 HFE HGF HHIP HIC1 HIC2 HIF1A HLA-DOA HLA-DOB HLA-DPA1 HLA-DPB1 HLA-DQA2 HLA-DRA HLA-F HLF HLTF HOXA11 HOXA5 HOXA9 HOXB13 HOXB2 HOXC6 HPN HPSE HS3ST2 HSD17B12 HSPA2 HTR1B HTR2A IAPP ICA1 ICAM1 ID1 IFNG IFNGR1 IFNGR2 IGF1 IGF1R IGF2 IGF2R IGFBP1 IGFBP2 IGFBP3 IGFBP5 IGFBP6 IGFBP7 IHH IKZF1 IL10 IL11 IL12A IL12B IL13 IL16 IL17RB IL18BP IL1A IL1B IL1RN IL2 IL3 IL4 IL6 IMPACT INHA INS INSR IRAK3 IRF5 IRF7 ISL1 ITGA2 ITGA6 ITGB1 ITGB4 ITK ITPR2 ITPR3 JAG1 JAG2 JAK2 JAK3 JUNB KCNK4 KCNQ1 KDR KDSR KIT KLF5 KLK10 KLK11 KRAS KRT1 KRT13 KRT5 LAMB1 LAMC1 LAT LCK LCN2 LEFTY2 LIF LIG3 LIG4 LIMK1 LMO1 LMO2 LMTK1 LMTK2 LOX LRP2 LRRC32 LRRK1 LTA LTB4R LYN MAD2L1 MAF MAGEL2 MALT1 MAP2K6 MAP3K1 MAP3K8 MAP3K9 MAPK10 MAPK12 MAPK14 MAPK4 MAPK9 MAS1 MATK MBD2 MC2R MCAM MCC MCM2 MCM6 MECOM MEST MET MFAP4 MGMT MKRN3 MLF1 MLH1 MLH3 MLLT3 MLLT6 MME MMP1 MMP10 MMP14 MMP19 MMP2 MMP3 MMP7 MMP9 MOS MPL MPO MSH2 MSH3 MST1R MT1A MTA1 MUC1 MUSK MXI1 MYB MYBL2 MYCL MYCN MYH11 MYLK MYOD1 NAT2 NBL1 NDN NEFL NEO1 NES NEU1 NFKB1 NFKB2 NGF NGFR NID1 NKX3-1 NNAT NOD2 NOS2 NOS3 NOTCH1 NOTCH2 NOTCH3 NOTCH4 NPR2 NPY NQO1 NR2F6 NRAS NRG1 NTRK2 NTRK3 NTSR1 NUCLEOLIN OAT ODC1 OGG1 ONECUT2 OPCML OSM P2RX7 PADI4 PALM2AKAP2 PARM1 PARP1 PAX6 PCDH1 PDE1B PDGFA PDGFB PDGFRA PDGFRB PDX1 PECAM1 PEG10 PEG3 PENK PGF PGR PHLDA2 PI3 PIK3R1 PITX2 PKD2 PLA2G2A PLAAT1 PLAGL1 PLAT PLAU PLAUR PLG PLSCR3 PLXDC1 PLXDC2 PMP22 PODXL POMC PPARD PPARG PPP2R1B PRKAR1A PROK2 PROM1 PRSS1 PRSS50 PRSS8 PSCA PSIP1 PTCH1 PTCH2 PTEN PTGS1 PTGS2 PTH1R PTHLH PTK2 PTK2B PTK6 PTK7 PTPN6 PTPRF PTPRG PTPRH PTPRO PXN PYCARD RAB32 RAD50 RAD54B RAF1 RAN RARA RARB RARRES1 RASA1 RASGRF1 RASSF1 RBL2 RBP1 RET RHOC RIPK1 RIPK2 RIPK3 RIPK4 ROR1 ROR2 RRAS RUNX1T1 RUNX3 RYK S100A12 S100A2 S100A4 SCGB3A1 SEMA3A SEMA3B SEMA3C SEMA3F SERPINA5 SERPINB2 SERPINB5 SERPINE1 SEZ6L SFN SFRP1 SFTPA1 SFTPD SGCE SH3BP2 SHB SHH SIN3B SIRPA SKI SLC14A1 SLC22A2 SLC22A3 SLC5A5 SLC5A8 SLC67A1 SLIT2 SMAD2 SMAD4 SMARCA4 SMARCB1 SMO SNCG SNRPN SNURF SOD3 SOX1 SOX17 SOX2 SPARC SPDEF SPI1 SPP1 SRC ST6GAL1 STAT5A STK11 SYK TAL1 TBX1 TCF4 TCF7L2 TDG TEK TERT TES TESK2 TFAP2C TFF1 TFF2 TFPI2 TFRC TGFA TGFB1 TGFB2 TGFB3 TGFBI TGFBR3 THBS1 THBS2 THPO THY1 TIAM1 TIE1 TIMP2 TIMP3 TJP1 TJP2 TK1 TM7SF3 TMEFF1 TMEFF2 TMEM63A TMPRSS4 TNC TNF TNFRSF10A TNFRSF10B TNFRSF10C TNFRSF10D TNFRSF1A TNFRSF1B TNFSF10 TNFSF8 TNK1 TP73 TRAF4 TRDMT1 TRIM29 TRIP6 TRPM5 TSC2 TSG101 TUBB3 TUSC3 TWIST1 TYK2 TYRO3 UGT1A1 UGT1A7 UNG USP29 VAMP8 VAV1 VAV2 VCAN VEGFB VIM WEE1 WNT1 WNT10B WNT2 WNT2B WNT5A WNT8B WRN WT1 XPC XRCC1 XRCC2 YES1 ZAP70 ZIM2 ZIM3 ZMYND10 ZNF215 ZNF264 ZP3
Column: 1471-2407-13-275-S1.xlsx-GoldenGate_all_data-Symbol
Caption: methylated regions had been identified in DNA samples from normal and UC urothelial tissues [**1**]  Additional file 1: Table S1All data of universal beads™ array  Click here for file

Genes (15): CAPG CASP8 CDH13 EYA4 GALR1 IFNG MYOD1 NPY PDX1 RIPK3 SOX1 SPP1 TAL1 TJP2 VAMP8
Column: 1471-2407-13-275.nxml--Gene
Caption: DNA methylation sites were identified within CpG loci. DNA methylation profiling was compared between **3**  ROC analysis of DNA methylation markers for UCValidation in tissue (N/CN vs. T)HypermethylationSOX1TJP2MYODHOXA9_1HOXA9_2HypomethylationVAMP8CASP8SPP1IFNGCAPGHLADPA1RIPK3Validation in tissue (N vs. CN)GALR1IPF1TAL1EYA4CDH13CYP1BNPYHypometylationValidation in urine sediment (NU vs. TU)

Paper: PMC3691617
